Gene lists read by software from the paper's tables and supplementary files (Rummagene). Names were converted to human gene symbols, whatever the organism studied; row order is not kept.

Genes (130): SEMA3C, NRIP1, CCN1, KITLG, INCENP, CTSL, AFF1, ADAMTS4, IRF1, LOX, PI16, IDI1, MEF2C, ARFGEF3, PXDN, DKK1, ITGB3, CAVIN2, MYCBPAP, CD55, MLPH, MAOA, DHRS9, CGNL1, SERPINE1, RPS15A, MAP4K4, MEST, CNR1, INSIG1, TPM1, MT-ND6, NFATC4, MAGED1, SSH2, AAK1, EML1, APOL3, RPS11, SOX7, ICAM2, CACNG8, GPR37, VCAN, PPDPF, KIF21A, SERPINE2, GPRC5B, MT-CO1, PXN, SPTBN1, SAMHD1, SCG5, IGFBP7, OAF, SAMD9, PXDC1, RAPGEF5, PLPP4, NUCLEOLIN, ANKRD1, DYSF, RPS18, RPS25, SHISAL1, POLR2A, CXCL12, ANKRD11, PSD3, KSR2, KRT18, AKR1B1, UTRN, CARD11, ZC3H13, MKI67, APOL1, TRIM24, EIF5B, POSTN, RPS27, FBLN5, COL6A3, MT2A, TFRC, AMTN, IGFBP3, RPL9, GIMAP4, PDGFC, ACSS2, CENPB, RIF1, HELLS, RPS10, ALCAM, JUNB, RAB3B, RPL34, CD9, MT-ND1, NES, PRRC2C, SLC39A10, DKK3, PARP1, RALB, MINDY2, BRCA2, SMAD1, RPS7, GPRC5A, MCC, ADAMTS9, EPS8, FADS3, STIP1, PPP2R2C, EIF2AK2, CSRP1, ABLIM1, COL27A1, MT-ND5, SULF2, GPR4, CCN2, RPS13, MT-ND4, ANKRD33B, ZNF100
Column: ppat.1007536.s022.docx-0-Gene_Name
Caption: **S2 Table**  List of high-confidence, significantly altered genes in the KSHV-EV treatment group.All genes listed are significantly different from both Input and the Control-EV treatment groups all time points.(DOCX)  Click here for additional data file

Paper: PMC6361468
